Paper: PMC6803126
Gene lists read by software from the paper's tables and supplementary files (Rummagene). Names were converted to human gene symbols, whatever the organism studied; row order is not kept.

Column: bmjopen-2019-031774.nxml--Biomarker_unit_of_measurement; bmjopen-2019-031774.nxml--Biomarker
Caption: ROC curve analyses (**table 6**)  C-statistic of each biomarker and optimal sensitivity and specificity using the Youden indexNR2NR2AbPARK7NDKAUFD1B-FABPH-FABP
Genes (5): FABP3, FABP7, NME1, PARK7, UFD1
